Paper: PMC6897959
Gene lists read by software from the paper's tables and supplementary files (Rummagene). Names were converted to human gene symbols, whatever the organism studied; row order is not kept.

Column: 41467_2019_13226_MOESM4_ESM.xlsx-Fig2c-Unnamed_0
Genes (8): B2M, CCR5, DMD, EMX1, ERCC4, PPP1R12C, TET2, VEGFA
